Paper: PMC9912244
Gene lists read by software from the paper's tables and supplementary files (Rummagene). Names were converted to human gene symbols, whatever the organism studied; row order is not kept.

Column: 41467_2023_36316_MOESM9_ESM.xlsx-validation_screening-Unnamed_2
Genes (109): ACTL7A, ACTL7B, ADAM18, ADAM20, AFG2A, AIPL1, ALDOA, ANKRD60, AP2S1, APOA4, APOBEC1, ART1, ATOH1, B3GNT6, BANF1, BANF2, BARHL1, BMP15, BPIFA1, BPIFB6, BPIFC, BSND, BUB3, C10orf53, C16orf78, C20orf173, C20orf203, CABP2, CABP5, CACNG2, CAPZB, CCL1, CCT5, CCT6A, CCT8L2, CDC37, CDX2, CEACAM7, CELA3A, CELA3B, CETN1, CLDN17, CLRN1, CNTNAP5, COL20A1, COX7B2, CRNN, CRYGB, CSH1, CSN2, CST11, CST4, CTDP1, CYP11B2, CYP2A13, DDI1, DEFA5, DEFA6, DEFB118, DEFB123, DYNLRB1, EEF2, EIF2S3, EIF4A1, ERH, FARSA, FBL, GAPDH, GNB1L, HAUS3, HNRNPC, HNRNPK, HSPA8, KPNB1, LSM11, MCM7, NDUFAB1, NEDD8, NKAP, NOP10, NOP56, NPAT, PABPC1, PFDN2, PHB1, POLR2F, PSMA7, PSMD6, RBM8A, RBMX, RPL12, RPS21, RPS23, SF3B6, SKP1, SNRPD2, SOD1, SRSF2, TARDBP, TCP1, TPI1, TPT1, TUBB, U2AF2, UBA52, UBL5, UQCRC1, WDHD1, WDR25
